Source: Rummagene, which extracts columns of genes from supplementary tables. Genes are given as human symbols even where the study used another organism, and not in the table's order.

Genes (1404): ABL1, ABL2, ACAD8, ACADL, ACADM, ACAT1, ACBD6, ACBD7, ACE2, ACLY, ACOT8, ACP7, ACSF2, ACTN1, ACVRL1, ACYP2, ADAM12, ADGRF1, ADGRG2, ADH5, ADH6, ADK, ADM2, ADPGK, ADPRH, ADRM1, AFP, AGAP2, AGO1, AGO3, AGR2, AHSA1, AIF1, AIFM1, AIP, ALDH5A1, ALK, AMPD2, ANAPC10, ANGPTL8, ANXA11, ANXA7, ANXA9, AP1G2, AP1S2, AP2A2, AP4M1, APBB1, APBB2, APBB3, APEX1, APLN, APLP2, APTX, AQP4, ARAF, AREG, ARF1, ARF4, ARF5, ARF6, ARHGAP45, ARL1, ARL11, ARL14, ARL15, ARL3, ARL4D, ARL5A, ARL6, ARL6IP5, ARL8B, ARL9, ARMC5, ARRB1, ART4, ASCC1, ASF1A, ASGR1, ASGR2, ASH1L, ASH2L, ASIC4, ASPA, ASPH, ASTL, ATAD1, ATG7, ATOX1, ATP4B, ATP5PF, ATP5PO, ATXN3, B3GALT4, BAD, BAG1, BAG2, BAG4, BATF, BATF3, BCAM, BCAP29, BCAR3, BCAT2, BCCIP, BCL2, BCL2A1, BDH2, BDNF, BDP1, BECN1, BGN, BID, BIN1, BIRC7, BLMH, BLNK, BLOC1S5, BLVRB, BMP10, BMPER, BMX, BOC, BOLA3, BPHL, BPNT1, BPTF, BRAF, BRD1, BRD2, BRD4, BRDT, BST2, BTK, BTNL8, BUB1, C1D, C1QBP, C1QL4, C3, CAB39, CALR, CALY, CAMK2A, CAMK2B, CAMK2D, CAND1, CANT1, CAPSL, CARD9, CARTPT, CASQ2, CBARP, CBL, CBX1, CBX3, CBX7, CCL13, CCL17, CCL20, CCL27, CCL5, CCM2, CCN2, CCN6, CCNA1, CCPG1, CCT5, CCT8, CD160, CD1D, CD226, CD300E, CD300LB, CD300LF, CD320, CD3G, CD47, CD48, CD5, CD59, CD68, CD7, CD70, CD79A, CD79B, CD80, CD81, CD83, CD86, CDC37, CDC42BPB, CDHR1, CDHR3, CDK16, CDKN2B, CDY1, CDYL2, CEBPA, CEBPG, CEL, CELA1, CELA3B, CELF2, CENPV, CENPW, CER1, CERS5, CETN2, CETN3, CFC1, CFHR3, CFTR, CGB2, CHFR, CHIA, CHKB, CHMP3, CHP1, CHST1, CHST2, CHST3, CHST4, CHST6, CILP, CINP, CIRBP, CISD2, CKAP2, CLCA2, CLCA4, CLCNKB, CLIC1, CLIC2, CLIC4, CLINT1, CLMP, CNN2, CNOT1, CNOT9, CNPY3, CNPY4, CNTF, COG8, COL4A5, COMMD7, COPE, COQ8B, COX5A, COX5B, COXFA4L3, CPVL, CRADD, CRH, CRIM1, CRK, CRKL, CRNN, CSAG1, CSDE1, CSF1, CSF2RB, CSF3R, CSK, CSMD1, CSMD2, CSN2, CSNK1G2, CSRP2, CSRP3, CTBP1, CTCF, CTLA4, CTRC, CUBN, CUL3, CUL4B, CUTC, CXCL14, CXCL5, CYGB, CYTIP, DAPK1, DAPK2, DAPP1, DBNL, DCAF5, DCK, DCLK3, DCP1A, DCTD, DCTN6, DCUN1D3, DDIT4, DDOST, DDX6, DEAF1, DECR1, DEFB103B, DENR, DERL1, DGKB, DHFR, DHH, DHRS9, DHX8, DIABLO, DIDO1, DKK1, DKK2, DLD, DLG2, DLG4, DLK2, DLX3, DLX4, DMBT1, DNER, DNM2, DNPH1, DOC2B, DOCK9, DOK1, DOK2, DOT1L, DPP10, DPP7, DPY30, DRG1, DTD2, DTX1, DTX3L, DUS3L, DUT, ECEL1, ECH1, EDA, EDA2R, EDC4, EDDM3A, EDDM3B, EDF1, EEA1, EEF1B2, EEF1D, EFHD1, EFNB1, EFNB2, EGF, EGLN1, EHD4, EHF, EID3, EIF1B, EIF3G, EIF3J, EIF4H, EIF5AL1, ELAVL1, ELK1, ELK3, ELL2, EMID1, ENAH, ENO2, ENPP6, ENTPD1, EPDR1, EPHA3, EPHA7, EPOR, EQTN, ERAP1, ERBB2, ERBB3, ERCC1, ERCC4, ERH, ERN1, ERO1A, ERO1B, ERP29, ERP44, ETNK1, ETV5, EVL, EVPL, EWSR1, EYS, FAAH2, FABP6, FAF2, FAIM, FAM3B, FAM3D, FANCF, FANCL, FATE1, FBXL4, FBXL5, FCAMR, FCAR, FCGR1A, FCN1, FCN2, FCRL4, FER, FERMT3, FEV, FGF10, FGF16, FGF17, FGF18, FGF20, FGF22, FGF3, FGF4, FGF6, FGF7, FGF8, FGF9, FGFR3, FGFR4, FGL2, FGR, FIBP, FIS1, FJX1, FKBP2, FKBP3, FKBP6, FKBP7, FLII, FLRT1, FLRT2, FLRT3, FMOD, FMR1, FNDC4, FOLR1, FOXC2, FOXJ2, FOXL2, FOXM1, FOXO3, FREM2, FRS2, FSHB, FST, FSTL5, FUT5, FUT8, FXN, FXR1, FYN, G0S2, G3BP1, G3BP2, G6PD, GALK1, GALP, GAN, GAS1, GAS7, GATM, GBP2, GCDH, GCNT1, GDF5, GDNF, GEM, GFAP, GFER, GFRA1, GGA1, GGA3, GGPS1, GIP, GLP1R, GLRX2, GLRX3, GLRX5, GLTP, GMDS, GMEB2, GMFB, GMFG, GMPR2, GNAI1, GNAI3, GNB1, GNPNAT1, GORAB, GOSR1, GOSR2, GOT1, GP1BA, GP5, GP6, GPCPD1, GPI, GPN1, GPNMB, GPR26, GPX2, GPX5, GRAP, GRB10, GRB14, GREM2, GRIA4, GRID1, GRK2, GSKIP, GSTK1, GTF2I, H1-10, HABP4, HAVCR2, HCAR2, HCK, HCN1, HDAC2, HDAC8, HDGF, HDHD2, HDHD3, HECW1, HEMK2, HEPACAM, HERC1, HERC4, HEY1, HGD, HGS, HHLA2, HIBCH, HINT1, HINT2, HIPK3, HK2, HLA-DRB3, HLA-G, HMGA2, HMGB1, HMGB2, HMGB3, HMOX2, HNF1A, HNRNPD, HNRNPF, HNRNPM, HOGA1, HPD, HPRT1, HPSE, HRK, HSD17B10, HSF1, HSPA13, HSPA9, HSPB6, HTRA2, IAPP, ICOSLG, ID2, IDE, IDH3G, IDI1, IDS, IDUA, IFIT3, IFNA1, IFNA4, IFNA6, IFNA8, IFNLR1, IGBP1, IGF1, IGSF3, IGSF8, IL10, IL11, IL13, IL17A, IL17B, IL17D, IL17F, IL2, IL22RA1, IL24, IL27RA, IL3, IL32, IL36A, IL36B, IL36G, IL36R, IL4, IL5, IL6, IL7, IMPA1, ING1, INSL4, INSL5, INSRR, IQCF3, IRAG1, IRAG2, IRAK4, IRF2, IRF4, IRF6, IRF9, ISCU, ISL1, ISM1, ISOC1, ITM2A, ITM2C, ITPKA, ITPKC, ITSN1, IVD, JAG1, JAG2, JAK2, JAM2, JAM3, JMJD6, JPH3, JPT1, JTB, KAT2B, KCNE3, KCNF1, KCNIP3, KEAP1, KERA, KIAA0040, KIF1C, KIF22, KIF23, KIF3A, KIFBP, KIN, KLC1, KLF4, KLHL7, KLRC1, KLRC3, KLRC4, KLRF1, KLRG2, KPNB1, KYAT3, L1CAM, LAIR1, LAIR2, LAMP1, LAT2, LCAT, LCK, LCMT1, LCTL, LDHA, LDLRAP1, LEMD1, LGALS13, LGI3, LGMN, LGR5, LIF, LIMA1, LIN7A, LIN7B, LMOD1, LNX1, LOXL3, LRCH4, LRIG3, LRP1, LRP10, LRP11, LRP12, LRP1B, LRP2, LRRC4C, LRRK2, LSM1, LST1, LY75, LY86, LY9, LYG2, LYN, LYPD3, LYZL2, LZIC, MADCAM1, MAFG, MAGOHB, MANF, MAP2K1, MAP3K3, MAPK1, MAPK14, MAPK3, MAPK9, MAPKAPK3, MARK3, MASP1, MAT2B, MATK, MATN3, MAX, MBD4, MCCD1, MCEE, MCF2L, MCL1, MCM6, MCTS1, MDM4, MECP2, MEF2C, MEMO1, MEOX2, MEPE, METAP1, MFAP1, MFAP2, MFAP5, MFN1, MFRP, MGAT1, MICA, MICU2, MID2, MMEL1, MMGT1, MMP13, MMP16, MMP17, MNX1, MPP7, MPZL1, MRAP, MRAP2, MRE11, MREG, MSRA, MSRB2, MSRB3, MTAP, MTFR1, MTMR6, MUC1, MUSK, MVK, MXI1, MYC, MYCBP, MYCT1, MYG1, MYO6, MYSM1, MZF1, NAA10, NAB1, NAB2, NACA, NAGK, NAGPA, NAIF1, NAMPT, NANOG, NANP, NAP1L4, NAT14, NBR1, NCALD, NCK1, NCK2, NDC80, NDE1, NDRG1, NDRG4, NECTIN4, NEDD9, NEFH, NEK7, NELL1, NENF, NETO1, NETO2, NEURL1, NFU1, NGRN, NHEJ1, NIP7, NISCH, NIT2, NLGN2, NLGN3, NLRP1, NLRP4, NMI, NMRK1, NMT1, NMT2, NMU, NODAL, NOP16, NOVA1, NPFF, NPL, NPLOC4, NPM1, NPPA, NR1D1, NR1H2, NR3C2, NR4A1, NR5A2, NRBP1, NRG4, NRIP3, NRSN1, NSF, NT5M, NTM, NTMT1, NUCB1, NUDC, NUDT16L1, NUDT3, NUDT5, NUDT9, NUTF2, NXF1, OAS1, OBP2A, OCRL, OLFM3, OLR1, OMP, OPCML, ORC6, OSCAR, OSTF1, OSTN, OTUB2, OVCA2, OXSM, P2RX6, P3H1, P4HA1, P4HA2, PA2G4, PABPC3, PABPC4, PABPN1, PAIP1, PAK4, PAK5, PAK6, PANK3, PARK7, PARVA, PATE1, PAWR, PAX4, PBRM1, PCBP1, PCDH8, PCDH9, PCNA, PCNP, PCSK1, PCSK2, PCSK7, PDCD5, PDCD6, PDCL2, PDE1A, PDE3A, PDE4D, PDE5A, PDE6D, PDE7A, PDE9A, PDGFD, PDIA4, PDIA6, PDK2, PDPK1, PDRG1, PDZD7, PEA15, PEAR1, PECR, PELI2, PELO, PENK, PEX14, PEX5, PF4, PFDN1, PFDN2, PFDN5, PGAM2, PGK2, PGM2, PGP, PHF3, PI15, PIAS3, PIAS4, PIN1, PIN4, PKD2, PKN1, PKP2, PLA1A, PLA2R1, PLAAT3, PLCG2, PLD3, PLD5, PLEK, PLK1, PLOD2, PLOD3, PLVAP, PMS2, PMVK, PNKP, PNOC, PNP, PNPO, POFUT3, POLH, POLI, POLR3F, POMC, POTEM, PPA1, PPBP, PPCS, PPIE, PPIH, PPM1D, PPM1L, PPME1, PPP1R2, PPP1R3A, PPT1, PQBP1, PRC1, PRDM4, PRDX4, PRG4, PRKACA, PRKCA, PRND, PROK1, PRPS1, PRPS2, PRR16, PRRG4, PSG1, PSG2, PSG6, PSIP1, PSMD4, PSMD5, PSMD9, PSME1, PSME2, PSME3, PSMG3, PSORS1C2, PTF1A, PTGES2, PTGFRN, PTGR3, PTGS2, PTH, PTH1R, PTH2, PTK2B, PTK6, PTP4A3, PTPN2, PTPRH, PTS, PURA, PURB, PVRIG, PXDNL, PYGL, QDPR, QKI, RAB13, RAB14, RAB18, RAB1A, RAB1B, RAB21, RAB2A, RAB2B, RAB31, RAB32, RAB3B, RAB3C, RAB3D, RAB4A, RAB5A, RAB5B, RAB5C, RAB6B, RAB7B, RAC1, RAC2, RAC3, RAD1, RAF1, RALA, RALB, RAMP1, RAN, RASA1, RBBP4, RBBP6, RBBP9, RBFOX2, RBL1, RBM17, RBM22, RBM23, RBM3, RBM39, RBM46, RBP1, RCN1, RCN3, RDH16, RELL1, RETN, RFESD, RFFL, RFK, RFXAP, RGS1, RGS10, RGS18, RGS19, RGS5, RGS7, RHOB, RHOD, RHOG, RIC3, RIPK2, RMDN3, RMI1, RND3, RNF34, RNF41, RNF8, ROBO1, ROBO3, ROBO4, ROCK2, ROR1, ROR2, RORB, RORC, RPE, RPIA, RPN1, RPRD1B, RPS6KA3, RRAS, RRAS2, RRBP1, RRM1, RS1, RSPO1, RSPO2, RTP4, RUFY1, RUNX3, RXFP1, S100A16, S100A3, S100A4, S100A5, S100A6, S100P, SAP18, SAP30, SAR1A, SAT1, SATB1, SAXO6, SBDS, SBSN, SCAND1, SCARF1, SCARF2, SCIMP, SCN2B, SCO1, SCO2, SEC13, SECTM1, SELENOH, SEPTIN11, SEPTIN6, SERF1A, SERF2, SERPINE1, SETD2, SF3B4, SFTA2, SFXN5, SGF29, SGK3, SGTA, SGTB, SHC1, SHC2, SHC4, SIAE, SIRT2, SIT1, SKIL, SKP1, SLC12A7, SLC14A1, SLC30A5, SLIT2, SLIT3, SLMAP, SLTM, SMAD1, SMAD2, SMAD3, SMAD4, SMAP1, SMC3, SMNDC1, SMPDL3A, SMR3A, SMTN, SMYD2, SNN, SNPH, SNRPA, SNRPD2, SNRPD3, SNTB1, SNX1, SNX17, SNX3, SNX5, SNX8, SOAT1, SOCS3, SOCS7, SOD1, SOS1, SOX2, SPARC, SPART, SPG21, SPHK2, SPINK1, SPON2, SPOP, SPSB1, SPTAN1, SPTLC2, SRA1, SRC, SRP14, SRP19, SRXN1, SSPN, SSRP1, ST3GAL5, ST6GAL1, ST8SIA6, STAB1, STAB2, STAP1, STAR, STAT1, STAT3, STAT6, STAU1, STAU2, STC2, STIM1, STK17B, STK24, STMN2, STMN3, STMN4, STUB1, STX10, STX12, STX18, STX4, STX8, SUDS3, SUFU, SUGT1, SULF2, SULT1C2, SULT4A1, SUMF2, SUMO2, SUMO3, SUSD3, SV2A, SYF2, SYK, SYN3, SYNE2, SYT11, SYT17, SYT2, SYT4, SYT5, SYT7, SYT8, SYT9, SYTL4, TACO1, TAF15, TANK, TARBP2, TBCB, TBCE, TBK1, TBL2, TBP, TBPL1, TBX22, TBX5, TBXAS1, TCEA1, TCEA2, TCEAL1, TCF4, TCL1B, TEAD3, TEAD4, TEC, TENM2, TENM4, TERF1, TES, TEX29, TFAM, TFPI, TGIF2, TGM1, TGM4, THBS2, THOC1, THSD1, THTPA, THYN1, TIAL1, TIGAR, TIGIT, TIMELESS, TIMM50, TIMP1, TINF2, TLE5, TLL1, TLN2, TLR3, TLR4, TMED2, TMOD1, TMOD2, TMOD3, TMX3, TNFAIP3, TNFRSF11B, TNFRSF18, TNFSF10, TNMD, TOX3, TPK1, TPP1, TPPP2, TPRKB, TPSG1, TPST1, TPST2, TPT1, TRABD, TRAF4, TRAPPC4, TRAT1, TREX2, TRIB2, TRIL, TRIM3, TRIO, TRIP10, TSLP, TSN, TSSC4, TSSK2, TTC1, TTC17, TTC9B, TTL, TUFT1, TWF1, TWSG1, TXLNA, TYK2, TYRO3, UBE2B, UBE2F, UBE2I, UBE2K, UBE2M, UBE2N, UBE2S, UBE2T, UBE3A, UBL4A, UBTD2, UBXN4, UCHL1, UCHL5, UCN3, UFC1, UFD1, UFM1, UGDH, ULK3, UNC5B, UPP1, USO1, UTS2B, UXS1, VAMP3, VAMP4, VAMP7, VAPA, VAPB, VASP, VAT1, VAV1, VAV3, VDR, VHL, VPS25, VPS4A, VPS4B, VRK1, VSIG1, VTI1A, VWC2, VWC2L, WBP2, WDR5, WFDC3, WFDC5, WFDC8, WNK3, WNT11, WNT7A, WSCD2, WWC1, WWOX, WWP1, XDH, XPNPEP1, XRCC1, XRCC4, ZFP91, ZG16, ZHX1, ZNF34, ZNF41, ZNF592, ZNRF3, ZP4, ZPBP2, ZPLD1, ZWINT
Column: 42255_2024_1133_MOESM3_ESM.xlsx-Supp_Table_3-Supplementary_Table_3_Protein_targets_for_which_the_major_explanatory_variable_was_a_techinal_factor

Genes (243): AGR3, ALCAM, ALDH1A1, ANG, ANGPT1, ANGPT2, ANGPTL3, ANXA4, APEX1, APLP1, APP, ASAH2, ASGR1, BLVRB, BTC, CA1, CA13, CA3, CA6, CCDC80, CCL11, CCL15, CCL16, CCL17, CCL18, CCL21, CCL23, CCL8, CD163, CD177, CD209, CD33, CD8A, CD93, CDCP1, CDH17, CDH5, CDKN1A, CERT1, CETN2, CHIT1, CHL1, CHRDL2, CLEC11A, CLEC4C, CLSTN2, CNDP1, CNTN1, CNTN2, CNTN4, CNTN5, CNTNAP2, COCH, COL1A1, COMP, CPB1, CPM, CPXM1, CR2, CRHBP, CRIPTO, CRISP2, CRKL, CRTAC1, CRTAM, CSF2RA, CST5, CTSF, CTSV, CTSZ, CXCL1, CXCL10, CXCL11, CXCL13, CXCL16, CXCL5, CXCL6, DEFB4A, DKK3, DLK1, DPEP1, DPP7, EDAR, EGF, EGLN1, ENPP2, ENPP7, EPHB6, ESM1, F11, F7, FABP2, FABP4, FAM3B, FAS, FBP1, FCER2, FCN2, FCRL1, FETUB, FGF19, FHIT, FKBP1B, FRZB, FSTL3, FUT8, GDF15, GHRL, GNLY, GP6, GRN, GUSB, GZMB, HAVCR1, HDGF, HEXIM1, HMOX1, IDUA, IGF2R, IGFBP1, IGFBP3, IL12B, IL1R2, IL6R, INHBC, IRAK4, KIFBP, KIR2DL3, KIT, KITLG, KLK10, KLK13, LAG3, LEP, LEPR, LGMN, LILRA5, LILRB2, LILRB5, LRIG1, LRP11, LYVE1, MAP2K6, MAX, MBL2, MDGA1, MIA, MMP10, MMP12, MMP2, MMP7, MMP9, MPO, MSMB, MSR1, NAA10, NAAA, NCAM1, NCAN, NID2, NRP1, OMD, OMG, PAK4, PARK7, PCOLCE, PCSK9, PDGFRB, PEBP1, PGLYRP1, PI3, PMVK, PPP1R2, PPP3R1, PPY, PRKCQ, PRSS2, PRSS8, PRTN3, PSME1, PTPN1, QDPR, RARRES2, REG1A, REG4, REN, RET, RETN, RGMA, RGMB, RIGI, RNASE3, ROBO2, RRM2B, RTN4R, S100A12, SAA4, SCARF1, SCARF2, SCGB3A1, SELE, SELL, SELP, SERPINA12, SERPINA7, SERPINB8, SEZ6L, SFTPD, SH2D1A, SIGLEC7, SLAMF7, SMAD1, SMOC2, SMPD1, SOST, SPARC, SPON1, STAMBP, STC1, STIP1, TCL1A, TFF2, TFF3, TGM2, THBS2, THBS4, TIE1, TIMD4, TIMP4, TNFRSF1B, TNFRSF21, TNFSF14, TPP1, TREM1, TRRAP, TUBGCP5, TXLNA, TXNDC5, VCAM1, VEGFA, VIM, WFIKKN1, WFIKKN2
Column: 42255_2024_1133_MOESM3_ESM.xlsx-Supp_Table_8-Supplementary_Table_8_Concordance_between_top_explanatory_variable_between_the_SomaScan_and_Olink_assay

Genes (512): ABL1, ACE, ACE2, ACHE, ACVR2B, ACVRL1, ADH1A, ADH1B, ADH4, ADH5, ADH6, ADH7, ADRM1, AFP, AKR1B1, AKT1, AKT2, ALDH2, ALDH5A1, ALK, AMY2A, ANGPT1, ANGPT2, ANGPTL3, ANPEP, AOC1, APP, ARAF, ATP1B1, ATP1B2, ATP1B3, ATP4B, AURKA, AURKB, BCHE, BCL2, BCL2A1, BCL2L1, BCL2L10, BCL2L2, BHMT2, BIRC2, BIRC3, BLK, BMP10, BRAF, BSG, BTK, C5, CA1, CA12, CA13, CA2, CA3, CA4, CA5A, CA5B, CA6, CA7, CA9, CACNA2D3, CACNB4, CALCB, CASP10, CASP14, CASP2, CASP3, CASP8, CCL11, CCL2, CCN2, CD14, CD2, CD200, CD248, CD27, CD274, CD33, CD37, CD38, CD3E, CD3G, CD4, CD40LG, CD44, CD5, CD70, CD74, CD79B, CD80, CD86, CDH3, CDK16, CFD, CFTR, CHEK1, CHEK2, CLEC4C, COL11A2, COL15A1, COL18A1, COL1A1, COL28A1, COL2A1, COL3A1, COL6A1, COL6A2, COL6A3, COL6A5, COMT, CPT1B, CR1, CRIPTO, CSF1, CSF1R, CSF2, CSF2RA, CSF2RB, CSF3R, CSNK2A1, CTLA4, CTSK, CXCL10, CXCL8, CYP3A4, DDC, DDR2, DHFR, DKK1, DLL4, DPEP1, DPP4, EGFR, EGLN1, ENG, ENPEP, EPHA1, EPHA10, EPHA2, EPHA3, EPHA4, EPHA5, EPHA7, EPHB1, EPHB2, EPHB3, EPHB4, EPHB6, EPOR, ERAP1, ERAP2, ERBB2, ERBB3, ERBB4, F10, F2, F5, F8, F9, FAP, FCER2, FCGR1A, FCGR3A, FGB, FGF1, FGF2, FGF23, FGFR1, FGFR2, FGFR3, FGFR4, FGG, FGR, FLT1, FLT3, FLT4, FN1, FOLH1, FOLR1, FYN, GAA, GABBR1, GABBR2, GDF2, GFRA1, GHR, GLA, GLP1R, GPNMB, GRIA4, GSR, GSTP1, HAMP, HBB, HBEGF, HCK, HDAC2, HDAC8, HGF, HLA-DRB3, HMGCR, HNF4A, HPD, HPSE, HSP90AB1, HSPA8, HTR2A, HTR6, HTR7, ICAM1, ICAM3, ICOSLG, IDO1, IFNA1, IFNA10, IFNA14, IFNA16, IFNA2, IFNA21, IFNA4, IFNA5, IFNA6, IFNA7, IFNA8, IFNAR1, IFNG, IFNGR1, IFNGR2, IFNLR1, IGF1, IGF1R, IGF2, IL10, IL10RB, IL11RA, IL12B, IL13, IL13RA1, IL15, IL17A, IL17RA, IL18, IL1A, IL1B, IL1R1, IL20, IL22, IL2RA, IL2RB, IL2RG, IL3RA, IL4, IL4R, IL5, IL5RA, IL6, IL6R, IL6ST, IL9, IMPA1, IMPDH1, IMPDH2, INHBA, INSR, ITGA2, ITGA5, ITGAL, ITGB2, ITGB5, ITGB6, ITGB7, JAK2, KCNA10, KCNF1, KCNG4, KDR, KEAP1, KIR2DL1, KIR2DL3, KIT, KLK3, KLKB1, LAMA4, LAMC2, LAP3, LCK, LEPR, LHCGR, LINGO1, LOXL2, LTA, LTB4R, LTBR, LYN, MADCAM1, MAP2K1, MAP2K2, MAPK1, MAPK10, MAPK11, MAPK14, MAPK3, MAPK8, MAPK9, MAPKAPK2, MAPKAPK5, MCL1, MET, METAP1, METAP2, MFGE8, MMP1, MMP12, MMP13, MMP2, MMP3, MMP7, MMP8, MMP9, MPL, MSLN, MST1R, MSTN, MUC1, MYL3, MYL7, NAE1, NAMPT, NCAM1, NDUFA5, NDUFB11, NDUFB4, NDUFB8, NDUFS4, NDUFV2, NECTIN4, NGF, NISCH, NOTCH1, NOTCH2, NOTCH3, NQO1, NR1H2, NR1H4, NR3C2, NRP1, NTRK1, NTRK2, NTRK3, ODC1, P4HB, PAK4, PARP1, PCSK9, PDCD1, PDCD1LG2, PDE1A, PDE2A, PDE3A, PDE4A, PDE4D, PDE5A, PDE6D, PDE7A, PDE9A, PDGFB, PDGFRA, PDGFRB, PDK1, PDK2, PDPK1, PGF, PGR, PIK3CG, PIK3R1, PIM1, PLA2G10, PLA2G2A, PLA2G5, PLA2G7, PLAT, PLG, PLK1, PMEL, PNLIP, PNP, POLD4, POLE2, POLE3, PPARA, PPIA, PRIM1, PRKACA, PRKCA, PRKCB, PRKCG, PRKCI, PRKCQ, PRKCZ, PSMA1, PSMA2, PSMA3, PSMA4, PSMA5, PSMA6, PSMA7, PSMB1, PSMB2, PSMB3, PSMB4, PSMB5, PSMB6, PSMB9, PSMD11, PSMD4, PSMD7, PTGDS, PTGS2, PTH1R, PTHLH, PTK2, PTK2B, PTK6, RAF1, RAMP1, RAMP3, REN, RET, RNPEP, ROCK2, RORC, RPL12, RPL30, RPS10, RPS19, RPS27A, RPS3, RPS3A, RPS4X, RPS5, RPS6KB1, RPS7, RPSA, RRM1, RRM2, RRM2B, RXFP1, SELE, SELL, SELP, SERPINC1, SERPINE1, SLAMF7, SLC6A9, SNAP25, SNCA, SOST, SPP1, SRC, SV2A, SYK, TACSTD2, TBXAS1, TEK, TFR2, TFRC, TGFB1, TGFB2, TGFB3, THRA, TIE1, TLR3, TLR4, TLR5, TNC, TNF, TNFRSF10A, TNFRSF10B, TNFRSF12A, TNFRSF18, TNFRSF1A, TNFRSF4, TNFRSF8, TNFRSF9, TNFSF11, TNFSF12, TNFSF13B, TNFSF14, TNFSF4, TNNI2, TNNI3, TNNT2, TNNT3, TOP1, TPO, TSG101, TSLP, TXNRD1, TYK2, TYMP, TYMS, UTS2R, VAMP2, VDR, VEGFA, VEGFB, VEGFC, VIM, VWF, XDH, XPNPEP1, YES1
Column: 42255_2024_1133_MOESM3_ESM.xlsx-Supp_Table_9-Unnamed_2

Genes (518): ABL1, ACE, ACE2, ACHE, ACVR2B, ACVRL1, ADH1A, ADH1B, ADH4, ADH5, ADH6, ADH7, ADRM1, AFP, AKR1B1, AKT1, AKT2, ALDH2, ALDH5A1, ALK, AMY2A, ANGPT1, ANGPT2, ANGPTL3, ANPEP, AOC1, APP, ARAF, ATP1B1, ATP1B2, ATP1B3, ATP4B, AURKA, AURKB, BCHE, BCL2, BCL2A1, BCL2L1, BCL2L10, BCL2L2, BHMT2, BIRC2, BIRC3, BLK, BMP10, BRAF, BSG, BTK, C5, CA1, CA12, CA13, CA2, CA3, CA4, CA5A, CA5B, CA6, CA7, CA9, CACNA2D3, CACNB4, CALCB, CASP10, CASP14, CASP2, CASP3, CASP8, CCL11, CCL2, CCN2, CD14, CD2, CD200, CD248, CD27, CD274, CD33, CD37, CD38, CD3E, CD3G, CD4, CD40LG, CD44, CD5, CD70, CD74, CD79B, CD80, CD86, CDH3, CDK16, CDK2, CDK5, CDK8, CFD, CFTR, CHEK1, CHEK2, CLEC4C, COL15A1, COL18A1, COL1A1, COL28A1, COL2A1, COL3A1, COL6A1, COL6A2, COL6A3, COL6A5, COMT, CPT1B, CR1, CRIPTO, CSF1, CSF1R, CSF2, CSF2RA, CSF2RB, CSF3R, CSNK2A1, CTLA4, CTSK, CXCL10, CXCL8, CYP3A4, DDC, DDR2, DHFR, DKK1, DLL4, DPEP1, DPP4, EGFR, EGLN1, ENG, ENPEP, EPHA1, EPHA10, EPHA2, EPHA3, EPHA4, EPHA5, EPHA7, EPHB1, EPHB2, EPHB3, EPHB4, EPHB6, EPOR, ERAP1, ERAP2, ERBB2, ERBB3, ERBB4, F10, F2, F5, F8, F9, FAP, FCER2, FCGR1A, FCGR3A, FGB, FGF1, FGF2, FGF23, FGFR1, FGFR2, FGFR3, FGFR4, FGG, FGR, FLT1, FLT3, FLT4, FN1, FOLH1, FOLR1, FYN, GAA, GABBR1, GABBR2, GDF2, GFRA1, GHR, GLA, GLP1R, GPNMB, GRIA4, GSK3B, GSR, GSTP1, HAMP, HBA2, HBB, HBEGF, HCK, HDAC2, HDAC8, HGF, HMGCR, HNF4A, HPD, HPSE, HSP90AA1, HSP90AB1, HSPA8, HTR2A, HTR6, HTR7, ICAM1, ICAM3, ICOSLG, IDO1, IFNA1, IFNA10, IFNA14, IFNA16, IFNA2, IFNA21, IFNA4, IFNA5, IFNA6, IFNA7, IFNA8, IFNAR1, IFNG, IFNGR1, IFNGR2, IFNLR1, IGF1, IGF1R, IGF2, IL10, IL10RB, IL11RA, IL12B, IL13, IL13RA1, IL15, IL17A, IL17RA, IL18, IL1A, IL1B, IL1R1, IL20, IL22, IL23A, IL2RA, IL2RB, IL2RG, IL3RA, IL4, IL4R, IL5, IL5RA, IL6, IL6R, IL6ST, IL9, IMPA1, IMPDH1, IMPDH2, INHBA, INSR, ITGA2, ITGA2B, ITGA5, ITGAL, ITGB1, ITGB2, ITGB5, ITGB6, ITGB7, JAK2, KCNA10, KCNF1, KCNG4, KDR, KEAP1, KIR2DL1, KIR2DL3, KIT, KLK3, KLKB1, LAMA4, LAMB1, LAMC2, LAP3, LCK, LEPR, LHCGR, LINGO1, LOXL2, LTA, LTB4R, LTBR, LYN, MADCAM1, MAP2K1, MAP2K2, MAPK1, MAPK10, MAPK11, MAPK14, MAPK3, MAPK8, MAPK9, MAPKAPK2, MAPKAPK5, MCL1, MET, METAP1, METAP2, MFGE8, MMP1, MMP12, MMP13, MMP2, MMP3, MMP7, MMP8, MMP9, MPL, MSLN, MST1R, MSTN, MUC1, MYL3, MYL7, NAE1, NAMPT, NCAM1, NDUFA5, NDUFB11, NDUFB4, NDUFB8, NDUFS4, NDUFV2, NECTIN4, NGF, NISCH, NOTCH1, NOTCH2, NOTCH3, NQO1, NR1H2, NR1H4, NR3C2, NRP1, NTRK1, NTRK2, NTRK3, ODC1, P4HB, PAK4, PARP1, PCSK9, PDCD1, PDCD1LG2, PDE1A, PDE2A, PDE3A, PDE4A, PDE4D, PDE5A, PDE6D, PDE7A, PDE9A, PDGFB, PDGFRA, PDGFRB, PDK1, PDK2, PDPK1, PGF, PGR, PIK3CA, PIK3CG, PIK3R1, PIM1, PLA2G10, PLA2G2A, PLA2G5, PLA2G7, PLAT, PLG, PLK1, PMEL, PNLIP, PNP, POLD4, POLE2, POLE3, PPARA, PPIA, PRIM1, PRKACA, PRKCA, PRKCB, PRKCG, PRKCI, PRKCQ, PRKCZ, PSMA1, PSMA2, PSMA3, PSMA4, PSMA5, PSMA6, PSMA7, PSMB1, PSMB2, PSMB4, PSMB5, PSMB6, PSMD11, PSMD4, PSMD7, PTGDS, PTGS2, PTH1R, PTHLH, PTK2, PTK2B, PTK6, RAF1, RAMP1, RAMP3, REN, RET, RNPEP, ROCK2, RORC, RPL12, RPL30, RPS10, RPS19, RPS27A, RPS3, RPS3A, RPS4X, RPS5, RPS6KB1, RPS7, RPSA, RRM1, RRM2, RRM2B, RXFP1, SELE, SELL, SELP, SERPINC1, SERPINE1, SLAMF7, SLC6A9, SNAP25, SNCA, SOST, SPP1, SRC, SV2A, SYK, TACSTD2, TBXAS1, TEK, TFR2, TFRC, TGFB1, TGFB2, TGFB3, THRA, TIE1, TLR3, TLR4, TLR5, TNC, TNFRSF10A, TNFRSF10B, TNFRSF12A, TNFRSF18, TNFRSF1A, TNFRSF4, TNFRSF8, TNFRSF9, TNFSF11, TNFSF12, TNFSF13B, TNFSF14, TNFSF4, TNNI2, TNNI3, TNNT2, TNNT3, TOP1, TPO, TSG101, TSLP, TXNRD1, TYK2, TYMP, TYMS, UTS2R, VAMP2, VDR, VEGFA, VEGFB, VEGFC, VIM, VWF, XDH, XPNPEP1, YES1
Column: 42255_2024_1133_MOESM3_ESM.xlsx-Supp_Table_9-Unnamed_8

Genes (523): ABL1, ACE, ACE2, ACHE, ACVR2B, ACVRL1, ADH1A, ADH1B, ADH4, ADH5, ADH6, ADH7, ADRM1, AFP, AKR1B1, AKT1, AKT2, ALDH2, ALDH5A1, ALK, AMY2A, ANGPT1, ANGPT2, ANGPTL3, ANPEP, AOC1, APP, ARAF, ATP1B1, ATP1B2, ATP1B3, ATP4B, AURKA, AURKB, BCHE, BCL2, BCL2A1, BCL2L1, BCL2L10, BCL2L2, BHMT2, BIRC2, BIRC3, BLK, BMP10, BRAF, BSG, BTK, C5, CA1, CA12, CA13, CA2, CA3, CA4, CA5A, CA5B, CA6, CA7, CA9, CACNA2D3, CACNB4, CALCB, CASP10, CASP14, CASP2, CASP3, CASP8, CCL11, CCL2, CCN2, CD14, CD2, CD200, CD248, CD27, CD274, CD33, CD37, CD38, CD3E, CD3G, CD4, CD40LG, CD44, CD5, CD70, CD74, CD79B, CD80, CD86, CDH3, CDK16, CDK2, CDK5, CDK8, CFD, CFTR, CHEK1, CHEK2, CLEC4C, COL11A2, COL15A1, COL18A1, COL1A1, COL28A1, COL2A1, COL3A1, COL6A1, COL6A2, COL6A3, COL6A5, COMT, CPT1B, CR1, CRIPTO, CSF1, CSF1R, CSF2, CSF2RA, CSF2RB, CSF3R, CSNK2A1, CTLA4, CTSK, CXCL10, CXCL8, CYP3A4, DDC, DDR2, DHFR, DKK1, DLL4, DPEP1, DPP4, EGFR, EGLN1, ENG, ENPEP, EPHA1, EPHA10, EPHA2, EPHA3, EPHA4, EPHA5, EPHA7, EPHB1, EPHB2, EPHB3, EPHB4, EPHB6, EPOR, ERAP1, ERAP2, ERBB2, ERBB3, ERBB4, F10, F2, F5, F8, F9, FAP, FCER2, FCGR1A, FCGR3A, FGB, FGF1, FGF2, FGF23, FGFR1, FGFR2, FGFR3, FGFR4, FGG, FGR, FLT1, FLT3, FLT4, FN1, FOLH1, FOLR1, FYN, GAA, GABBR1, GABBR2, GDF2, GFRA1, GHR, GLA, GLP1R, GPNMB, GRIA4, GSK3B, GSR, GSTP1, HAMP, HBA2, HBB, HBEGF, HCK, HDAC2, HDAC8, HGF, HLA-DRB3, HMGCR, HNF4A, HPD, HPSE, HSP90AA1, HSP90AB1, HSPA8, HTR2A, HTR6, HTR7, ICAM1, ICAM3, ICOSLG, IDO1, IFNA1, IFNA10, IFNA14, IFNA16, IFNA2, IFNA21, IFNA4, IFNA5, IFNA6, IFNA7, IFNA8, IFNAR1, IFNG, IFNGR1, IFNGR2, IFNLR1, IGF1, IGF1R, IGF2, IL10, IL10RB, IL11RA, IL12B, IL13, IL13RA1, IL15, IL17A, IL17RA, IL18, IL1A, IL1B, IL1R1, IL20, IL22, IL23A, IL2RA, IL2RB, IL2RG, IL3RA, IL4, IL4R, IL5, IL5RA, IL6, IL6R, IL6ST, IL9, IMPA1, IMPDH1, IMPDH2, INHBA, INSR, ITGA2, ITGA2B, ITGA5, ITGAL, ITGB1, ITGB2, ITGB5, ITGB6, ITGB7, JAK2, KCNA10, KCNF1, KCNG4, KDR, KEAP1, KIR2DL1, KIR2DL3, KIT, KLK3, KLKB1, LAMA4, LAMB1, LAMC2, LAP3, LCK, LEPR, LHCGR, LINGO1, LOXL2, LTA, LTB4R, LTBR, LYN, MADCAM1, MAP2K1, MAP2K2, MAPK1, MAPK10, MAPK11, MAPK14, MAPK3, MAPK8, MAPK9, MAPKAPK2, MAPKAPK5, MCL1, MET, METAP1, METAP2, MFGE8, MMP1, MMP12, MMP13, MMP2, MMP3, MMP7, MMP8, MMP9, MPL, MSLN, MST1R, MSTN, MUC1, MYL3, MYL7, NAE1, NAMPT, NCAM1, NDUFA5, NDUFB11, NDUFB4, NDUFB8, NDUFS4, NDUFV2, NECTIN4, NGF, NISCH, NOTCH1, NOTCH2, NOTCH3, NQO1, NR1H2, NR1H4, NR3C2, NRP1, NTRK1, NTRK2, NTRK3, ODC1, P4HB, PAK4, PARP1, PCSK9, PDCD1, PDCD1LG2, PDE1A, PDE2A, PDE3A, PDE4A, PDE4D, PDE5A, PDE6D, PDE7A, PDE9A, PDGFB, PDGFRA, PDGFRB, PDK1, PDK2, PDPK1, PGF, PGR, PIK3CA, PIK3CG, PIK3R1, PIM1, PLA2G10, PLA2G2A, PLA2G5, PLA2G7, PLAT, PLG, PLK1, PMEL, PNLIP, PNP, POLD4, POLE2, POLE3, PPARA, PPIA, PRIM1, PRKACA, PRKCA, PRKCB, PRKCG, PRKCI, PRKCQ, PRKCZ, PSMA1, PSMA2, PSMA3, PSMA4, PSMA5, PSMA6, PSMA7, PSMB1, PSMB2, PSMB3, PSMB4, PSMB5, PSMB6, PSMB9, PSMD11, PSMD4, PSMD7, PTGDS, PTGS2, PTH1R, PTHLH, PTK2, PTK2B, PTK6, RAF1, RAMP1, RAMP3, REN, RET, RNPEP, ROCK2, RORC, RPL12, RPL30, RPS10, RPS19, RPS27A, RPS3, RPS3A, RPS4X, RPS5, RPS6KB1, RPS7, RPSA, RRM1, RRM2, RRM2B, RXFP1, SELE, SELL, SELP, SERPINC1, SERPINE1, SLAMF7, SLC6A9, SNAP25, SNCA, SOST, SPP1, SRC, SV2A, SYK, TACSTD2, TBXAS1, TEK, TFR2, TFRC, TGFB1, TGFB2, TGFB3, THRA, TIE1, TLR3, TLR4, TLR5, TNC, TNF, TNFRSF10A, TNFRSF10B, TNFRSF12A, TNFRSF18, TNFRSF1A, TNFRSF4, TNFRSF8, TNFRSF9, TNFSF11, TNFSF12, TNFSF13B, TNFSF14, TNFSF4, TNNI2, TNNI3, TNNT2, TNNT3, TOP1, TPO, TSG101, TSLP, TXNRD1, TYK2, TYMP, TYMS, UTS2R, VAMP2, VDR, VEGFA, VEGFB, VEGFC, VIM, VWF, XDH, XPNPEP1, YES1
Column: 42255_2024_1133_MOESM3_ESM.xlsx-Supp_Table_9-Unnamed_9

Paper: PMC11496106
